Source: Rummagene, which extracts columns of genes from supplementary tables. Genes are given as human symbols even where the study used another organism, and not in the table's order.

Genes (2380): A2M, AADAT, AAMDC, ABCA1, ABCA5, ABCF2, ABHD10, ABHD14A, ABHD17C, ABRAXAS2, ACACA, ACADSB, ACAP2, ACBD6, ACO2, ACOT7, ACSBG1, ACSL4, ACTB, ACTG1, ACTL6A, ACTR8, ADA, ADAM23, ADAMTS13, ADAR, ADARB1, ADAT2, ADD1, ADGRG6, ADIPOR1, ADNP, ADPRS, ADSL, AEBP2, AFF1, AFTPH, AGFG1, AGGF1, AGO1, AGO2, AGPS, AGTPBP1, AGTRAP, AHI1, AK4, AKAP11, AKAP9, AKR1B1, AKTIP, ALDH1A2, ALG2, ALG3, ALKAL2, ALKBH1, ALKBH3, ALS2, ALYREF, AMPD2, ANAPC10, ANAPC11, ANAPC16, ANKHD1, ANKRD11, ANKRD28, ANKRD40, ANKRD42, ANKRD49, ANKRD52, ANKS6, ANO10, ANP32B, ANP32E, ANXA1, ANXA5, ANXA7, AP1AR, AP1B1, AP1G1, AP2S1, AP4E1, APBB2, APEX1, APEX2, APIP, APLP1, APLP2, APP, APPBP2, APPL1, APRT, ARAP2, ARF1, ARFGEF1, ARFIP1, ARHGAP17, ARHGAP32, ARHGEF7, ARID2, ARID4A, ARID4B, ARID5B, ARL2, ARL3, ARL5A, ARL5B, ARLN, ARPC2, ARPC4, ARRDC3, ARRDC4, ASAP1, ASB7, ASB9, ASF1B, ASNS, ASNSD1, ASPHD2, ASPRV1, ASXL3, ASZ1, ATAD5, ATF1, ATF4, ATF6, ATF6B, ATF7IP, ATF7IP2, ATG13, ATG16L1, ATG2B, ATG9A, ATG9B, ATMIN, ATOSA, ATOX1, ATP11B, ATP13A3, ATP2B1, ATP5F1A, ATP5F1D, ATP5F1E, ATP5MC2, ATP5MG, ATP5MJ, ATP5PD, ATP5PF, ATP6V0B, ATP6V0E1, ATP6V1C1, ATP6V1D, ATP8B1, ATP9A, ATPAF1, ATR, ATRAID, ATXN1, ATXN10, ATXN2, ATXN7L3, ATXN7L3B, AURKA, AUTS2, AVL9, AXIN1, AXIN2, B3GALT5, B3GNT5, B4GALT1, B9D1, BABAM1, BACH1, BAG3, BAG5, BAG6, BAHD1, BANP, BAP1, BAZ1B, BBS4, BCAP29, BCL6, BCLAF3, BCS1L, BECN1, BEND4, BFAR, BFSP1, BICC1, BICD2, BIRC2, BIRC5, BLVRA, BMERB1, BMI1, BMPR1A, BMPR1B, BNC1, BNC2, BNIP3, BNIP3L, BOD1L1, BOLA3, BOLL, BRAP, BRD10, BRD2, BRD7, BRD8, BRD9, BRPF1, BRPF3, BRWD1, BSCL2, BSG, BTAF1, BTBD10, BTBD3, BTF3, BTF3L4, BTN3A2, BTRC, BUB1, BUD23, BZW1, C11orf58, C11orf68, C14orf93, C15orf61, C17orf75, C18orf32, C18orf63, C19orf84, C1D, C1orf115, C1orf74, C21orf58, C21orf91, C2CD2, C2orf68, C2orf76, C6orf136, C9orf72, CA8, CAB39, CABIN1, CACNA2D2, CACUL1, CACYBP, CADM1, CALD1, CALM3, CALN1, CALR, CAMK2D, CAMSAP1, CAMSAP2, CAMTA1, CAMTA2, CAND1, CANX, CAPN15, CAPN7, CAPRIN2, CAPZA1, CAPZA2, CARD8, CARNMT1, CASD1, CASP2, CASP3, CBL, CBR1, CBX1, CBX2, CBX5, CBY1, CCAR2, CCDC112, CCDC117, CCDC120, CCDC127, CCDC137, CCDC15, CCDC167, CCDC172, CCDC174, CCDC200, CCDC28A, CCDC57, CCDC59, CCDC73, CCDC82, CCNB2, CCNB3, CCND2, CCNI, CCNJL, CCNL2, CCNT2, CCNY, CCSER2, CCT3, CD109, CD46, CD47, CD55, CD69, CD81, CD83, CDC14B, CDC16, CDC34, CDC37, CDC42BPA, CDC42SE2, CDC45, CDC6, CDK10, CDK11A, CDK11B, CDK17, CDK5R1, CDK5RAP1, CDK6, CDKN1B, CDV3, CDYL2, CEBPZOS, CENPM, CENPU, CEP170, CEP192, CEP295, CEP350, CEP68, CEP97, CEPT1, CERT1, CFAP263, CFAP298, CFAP53, CFAP97D1, CFDP1, CFL1, CHAF1A, CHAF1B, CHCHD2, CHCHD5, CHD7, CHD8, CHEK1, CHIC2, CHID1, CHKA, CHML, CHMP1B, CHMP3, CHN1, CHP1, CHRAC1, CHTF18, CHTF8, CIAO2A, CIART, CIB2, CIBAR1, CIRBP, CIT, CKAP2L, CKLF, CLK1, CLNS1A, CLP1, CLSPN, CLTA, CLUH, CMAS, CMC2, CMSS1, CMTM6, CMYA5, CNEP1R1, CNIH1, CNKSR3, CNOT6, CNOT9, CNPY3, COG1, COG2, COG4, COIL, COL3A1, COLGALT1, COMMD1, COMMD6, COP1, COPG2, COPS3, COPS4, COPS9, COPZ1, CORO1C, COX10, COX11, COX16, COX17, COX5A, COX6C, COX7B, COXFA4, COXFA4L3, CPA3, CPD, CPEB1, CPEB2, CPNE8, CPVL, CRAMP1, CRAT, CREB3L2, CREBL2, CREBRF, CREG1, CRIP2, CRIPT, CRISPLD2, CRLS1, CRTAP, CRYBG3, CSKMT, CSNK1D, CSNK1G2, CSNK1G3, CSNK2B, CSPP1, CSRNP2, CSTF1, CT45A5, CTBP1, CTBP2, CTC1, CTCF, CTDNEP1, CTNNB1, CTSB, CTSF, CTSG, CUL4A, CUTA, CUTC, CWC27, CXCL12, CXCL9, CYB5B, CYB5D1, CYB5R2, CYCS, CYFIP1, CYLD, DACT1, DAD1, DARS2, DBI, DCAF12, DCAF12L1, DCAF17, DCAF4L1, DCAF4L2, DCAKD, DCK, DCLRE1A, DCP1A, DCP1B, DCP2, DCTN3, DCTN4, DDI2, DDOST, DDX10, DDX20, DDX39A, DDX43, DDX46, DDX50, DDX6, DEAF1, DEK, DENND2C, DENND4B, DENND5A, DENR, DEPDC1, DERL3, DFFA, DGCR2, DGKD, DGKE, DGUOK, DHCR24, DHX16, DHX34, DHX40, DIAPH3, DIP2B, DIS3L2, DKC1, DMAP1, DMRT1, DMRTB1, DMTF1, DMXL2, DNAH5, DNAH7, DNAJA3, DNAJB1, DNAJB11, DNAJB14, DNAJC2, DNAJC27, DNAJC3, DNAJC8, DNAJC9, DNAL1, DNMT1, DOCK8, DPCD, DPEP3, DPH2, DPM1, DPP3, DPP8, DPPA2, DPPA4, DPY19L3, DPYSL2, DRAM2, DRC8, DRC9, DRG1, DSN1, DST, DTD1, DUSP14, DUSP18, DUSP22, DUSP3, DUSP5, DUSP6, DUSP7, DYNC1LI1, DYNC2I2, DYNLL1, DYNLT1, DYNLT2B, DYRK1A, DYRK2, EAPP, EBNA1BP2, ECI2, ECPAS, ECT2, EDEM1, EEA1, EEF1B2, EEF1D, EEIG1, EFHC2, EGLN1, EGLN2, EGR1, EGR4, EHMT2, EID3, EIF1AX, EIF2A, EIF2AK2, EIF2S1, EIF3F, EIF3I, EIF3K, EIF4A3, EIF4E3, EIF4ENIF1, EIF4G3, EIF5, EIF5B, EIF6, ELF2, ELK3, ELK4, ELMOD2, ELOA, ELOB, ELOC, ELOF1, ELOVL4, ELP1, ELP4, EMB, EMG1, ENHO, ENPP1, ENPP4, ENY2, EOGT, EP400, EPB41L1, EPB41L2, EPCAM, EPG5, EPM2AIP1, ERAP1, ERCC1, ERCC3, ERGIC2, ERGIC3, ERH, ERI3, ERLIN1, ERO1A, ERP29, ERRFI1, ESCO1, ESF1, ESYT2, ETV5, EWSR1, EXOC1, EXOC4, EXOC8, EXOSC3, EXOSC5, EXOSC9, EXT2, EYA3, EYA4, F3, FABP5, FAM110B, FAM120B, FAM133A, FAM13B, FAM162A, FAM169A, FAM171B, FAM199X, FAM222A, FAM234B, FAM43A, FAM76A, FAM8A1, FAM9B, FANCA, FANCD2, FARP1, FAT1, FBLN1, FBXL16, FBXL20, FBXL5, FBXO21, FBXO31, FBXO36, FBXO46, FBXO5, FBXO7, FBXO9, FBXW7, FBXW9, FCF1, FERMT2, FGF13, FGFR1, FGFR2, FGFR3, FHIP2A, FHL1, FHL3, FKBP1A, FKBP2, FLII, FMNL3, FMO1, FMR1, FMR1NB, FN1, FNDC10, FNIP1, FNIP2, FNTA, FOSB, FOSL2, FOXC1, FOXG1, FOXN3, FOXP4, FOXRED2, FRMD5, FRMD8, FRS2, FRS3, FRYL, FSD1, FSTL1, FTSJ3, FUNDC1, FXN, FYN, FYTTD1, FZD3, G2E3, G6PC3, GABPA, GABPB2, GAGE1, GAGE12I, GAGE12J, GAGE2A, GAGE2B, GAK, GAN, GANAB, GART, GAS2L3, GATD3, GBP5, GCC2, GCLC, GCNA, GDAP1, GDI2, GEMIN4, GET1, GFPT2, GFRA1, GGH, GGPS1, GID8, GIGYF1, GIGYF2, GINS2, GJA3, GLA, GLG1, GLO1, GLRX3, GLS, GLUD1, GM2A, GMFB, GMNN, GMPS, GNA11, GNA13, GNAI3, GNAL, GNAQ, GNB1, GOLPH3, GPAA1, GPAT4, GPC4, GPI, GPKOW, GPR18, GPR27, GPR63, GPR75-ASB3, GPRASP3, GPX1, GPX4, GRAMD1B, GRAMD1C, GRPEL1, GRPEL2, GRSF1, GSAP, GSR, GTF2A1, GTF2A2, GTF2F1, GTF2F2, GTF2H5, GTF2I, GTF3C2, GTF3C4, GTPBP10, GUCY1B1, GYG1, H1-10, H1-2, H1-4, H2AJ, H3-3B, H3-5, H3C2, H3C3, H4C3, H6PD, HACD3, HAT1, HAUS4, HAUS5, HBP1, HCFC1R1, HDAC1, HDC, HDGF, HDGFL1, HDGFL3, HEATR5B, HECA, HECTD1, HECTD2, HECTD3, HELLS, HERC2, HERC4, HERC5, HES1, HEXIM1, HEY2, HFM1, HGSNAT, HIGD1A, HIPK2, HIPK3, HLF, HLTF, HM13, HMG20A, HMGB1, HMGN2, HMOX2, HNRNPC, HNRNPD, HNRNPH1, HNRNPH2, HNRNPL, HNRNPM, HNRNPUL1, HORMAD1, HOXB3, HP1BP3, HPRT1, HPS4, HPS6, HROB, HS2ST1, HSD17B4, HSF2, HSF2BP, HSP90AA1, HSP90B1, HSPA4L, HSPA5, HSPA8, HSPB1, HSPE1, HYAL2, HYCC2, HYLS1, HYOU1, IAH1, ICA1L, ICE2, ID2, ID4, IFI16, IFITM2, IFRD1, IFT122, IFT22, IFT38, IFT43, IGBP1, IGF1R, IGF2BP1, IGFBP2, IKZF4, IL13RA1, IL17RD, IL6ST, ILKAP, ILRUN, IMP4, ING1, INIP, INSIG1, INSYN2A, INTS1, INTS11, INTS12, INTS4, INTS7, IPO4, IPO5, IRF2BPL, IRF4, IRX2, ISCA2, ITFG1, ITGAE, ITGB1, ITGB3BP, ITGB8, ITM2B, ITPK1, ITPKB, ITPRID2, JADE3, JAK1, JRK, KANSL1, KAT2A, KAT2B, KAT7, KBTBD6, KBTBD8, KCNA2, KCNC4, KCNJ16, KCNJ2, KCTD2, KCTD20, KCTD7, KDELR2, KDM1B, KDM3A, KDM3B, KDM5A, KHDRBS1, KIAA0232, KIAA0586, KIAA1586, KIAA1671, KIAA1958, KIF13A, KIF1C, KIF20A, KIF3B, KIF9, KIT, KLF10, KLF13, KLF3, KLF6, KLF7, KLHDC10, KLHL11, KLHL21, KLHL23, KLHL24, KLHL42, KLHL5, KMT2A, KMT2C, KMT2D, KNTC1, KPNA6, KRABD1, KRAS, KRR1, KRT18, KXD1, L1TD1, L3MBTL1, L3MBTL2, LACC1, LAMB1, LAMB2, LAMTOR1, LAPTM4A, LARP1, LATS1, LBR, LCA5, LCA5L, LCMT2, LCOR, LCORL, LDB1, LDHC, LDLRAP1, LDOC1, LEPROT, LETM1, LGALSL, LGMN, LIFR, LIMCH1, LIN52, LIN7B, LIX1L, LMAN1, LMAN2, LMF2, LMNB2, LMO4, LNPEP, LNX2, LONP2, LPIN1, LRIG1, LRP6, LRPAP1, LRRC4, LRRC41, LRRC42, LRRC57, LRTOMT, LSM12, LSM3, LSM4, LSM6, LSM7, LTA4H, LTBP1, LTV1, LUC7L, LYPLAL1, LYRM2, LYRM4, LZIC, M1AP, MAD2L1, MAD2L2, MAGEA3, MAGEA6, MAGEB1, MAGEB2, MAGEC1, MAGEC2, MAL2, MANEA, MAP1A, MAP1B, MAP3K20, MAP3K4, MAP3K5, MAPDA, MAPK14, MAPK3, MAPK6, MAPKAP1, MAPKAPK5, MARCHF8, MARCKSL1, MARF1, MARK2, MASTL, MATR3, MAX, MBD6, MCCC2, MCFD2, MCM6, ME2, MED12, MED13, MED14, MED15, MED23, MED30, MED31, MED6, MEI1, MELK, MESD, MEST, METTL17, METTL22, METTL8, METTL9, MEX3B, MEX3D, MFF, MFHAS1, MFN2, MGA, MGAT4A, MGRN1, MICOS10, MIDEAS, MIDN, MIEF1, MIER1, MIER3, MIF, MIMS2, MINDY2, MKKS, MKLN1, MKRN1, MLF2, MLLT10, MLYCD, MMGT1, MNAT1, MND1, MOB1B, MOB3A, MOCS2, MOCS3, MOK, MORC1, MORF4L1, MOV10, MPC1, MPDU1, MPHOSPH8, MRAS, MRGBP, MRNIP, MRPL11, MRPL13, MRPL15, MRPL24, MRPL33, MRPL36, MRPL41, MRPL44, MRPL46, MRPS10, MRPS14, MRPS21, MRPS33, MRTFA, MSH2, MSH5, MSH6, MSL1, MSL3, MSRB1, MT-CO1, MT-ND1, MT-ND2, MTERF3, MTMR10, MTMR4, MTURN, MTUS1, MTX2, MTX3, MXD4, MXI1, MYBL1, MYCBP2, MYH11, MYH7, MYL12A, MYL12B, MYNN, MYO6, MYOM2, MZT2A, MZT2B, N4BP2L2, NAA30, NAA38, NAA50, NAB1, NAB2, NACC2, NADK, NAE1, NAGA, NAGPA, NAIF1, NAP1L1, NASP, NATD1, NAV1, NAV3, NBPF10, NBPF14, NBPF9, NBR1, NCAPD2, NCAPG2, NCAPH2, NCBP3, NCDN, NCKAP1, NCOR1, NCSTN, NDRG1, NDUFA11, NDUFA12, NDUFA13, NDUFA3, NDUFA6, NDUFA7, NDUFAF2, NDUFAF3, NDUFB1, NDUFB2, NDUFB7, NDUFB8, NDUFC1, NDUFC2, NDUFS5, NDUFS7, NECAB1, NECTIN3, NEDD4L, NEDD8, NEIL2, NEK1, NEK9, NELFA, NEMP1, NETO2, NFATC1, NFATC3, NFIB, NFKB1, NFYB, NGDN, NHLRC2, NIN, NINJ1, NIPA1, NISCH, NKAPL, NKIRAS1, NLE1, NLRP4, NME1, NME3, NMRAL1, NMRK1, NMT2, NOAZFP, NOC2L, NOP53, NOSIP, NPAP1, NPC2, NPM1, NPRL3, NPTX2, NR1D2, NR6A1, NRIP1, NRSN2, NSDHL, NSMAF, NT5DC1, NT5DC3, NT5M, NUCB1, NUCKS1, NUDC, NUDT10, NUDT11, NUDT12, NUDT3, NUFIP1, NUFIP2, NUP153, NUP210L, NUP43, NUP62, NUP62CL, NUP88, NUP93, NUP98, NUSAP1, NUTF2, OBI1, OCRL, ODC1, ODF2L, OFD1, OGA, OGFRL1, OGN, OOEP, OPTN, ORC3, ORC6, OS9, OSBP, OSBPL2, OSBPL8, OSBPL9, OST4, OTUD6B, OXSR1, P3H1, P4HA1, P4HB, PABPC3, PABPC4, PACS1, PAG1, PAGE1, PAGE2, PAICS, PAIP2, PAK1IP1, PALB2, PALM3, PALS1, PAM, PAM16, PAN3, PANK3, PAQR3, PAQR7, PARM1, PARN, PARP12, PARP2, PARP9, PBX1, PBXIP1, PCDH17, PCDH19, PCGF5, PCID2, PCLO, PCMT1, PCMTD1, PCNX1, PCSK5, PDCD2, PDCD6IP, PDCL2, PDE8B, PDGFA, PDGFRA, PDIA3, PDIA6, PDIK1L, PDPR, PDRG1, PDS5B, PDXDC1, PEAK1, PEG3, PELI1, PELI2, PES1, PET100, PEX11B, PFAS, PFN2, PGAM1, PGAM5, PGRMC1, PGS1, PHC1, PHC2, PHF10, PHF13, PHF14, PHF20, PHF21A, PHF5A, PHF6, PHGDH, PHIP, PHKA2, PIANP, PIAS1, PIAS3, PIBF1, PIGK, PIGL, PIGS, PIGT, PIGU, PIK3C3, PIK3CA, PIK3CD, PIK3R2, PIM3, PIN4, PIP4K2A, PIP4P2, PITRM1, PIWIL2, PIWIL4, PKD1, PKD2, PKIG, PKN2, PLAG1, PLAGL2, PLCB3, PLCG1, PLD3, PLD6, PLEKHA1, PLEKHA3, PLEKHB2, PLEKHG1, PLEKHH2, PLIN3, PLPP1, PLRG1, PLS3, PNMA5, PNMA8A, PNO1, PNRC1, POGK, POLA1, POLDIP2, POLR1C, POLR1E, POLR2C, POLR2E, POLR3D, POLR3E, POLR3K, POMP, PON2, POP5, POR, PPA1, PPARD, PPARG, PPIA, PPIL1, PPIL3, PPP1R10, PPP1R12A, PPP1R21, PPP1R26, PPP2R1A, PPP2R2D, PPP2R5D, PPP2R5E, PPP3CB, PPP4R1, PPP4R2, PPP4R3B, PPP4R3C, PPP6R3, PPT1, PPTC7, PRAME, PRCC, PRDM1, PRDX3, PRDX4, PRELID3B, PRICKLE4, PRKAA1, PRKAA2, PRKAB1, PRKAB2, PRKAR2A, PRKCI, PRKCSH, PRKDC, PRKRA, PRMT1, PRMT2, PRMT9, PROK2, PRPF31, PRPF8, PRR13, PRR14L, PRR19, PRRC1, PRRC2B, PRSS12, PRSS21, PRSS50, PRUNE2, PRXL2B, PRXL2C, PSAP, PSEN2, PSMA1, PSMA2, PSMA4, PSMA7, PSMB2, PSMB3, PSMB5, PSMB6, PSMB7, PSMC4, PSMD11, PSMD2, PSMD7, PSME3IP1, PSMG2, PSMG3, PSMG4, PSPH, PTAR1, PTCH1, PTGES2, PTGES3, PTGFRN, PTK2, PTK7, PTMA, PTPA, PTPDC1, PTPN14, PTPN23, PTPN3, PTPRA, PTPRE, PTRHD1, PTS, PUDP, PUM3, PYCR3, PYGB, PYGO2, PYROXD1, QKI, QRSL1, R3HDM1, R3HDM2, RAB10, RAB11FIP3, RAB1A, RAB21, RAB22A, RAB28, RAB2B, RAB31, RAB3D, RAB3IP, RAB5A, RAB8A, RABGAP1, RABGGTA, RABIF, RABL2B, RACK1, RAD21, RAD52, RAD54L, RAD54L2, RADX, RAF1, RALB, RANBP17, RANGAP1, RAP2A, RAP2B, RAPGEF2, RAPGEF5, RARS1, RARS2, RASA2, RASAL2, RASEF, RASL11B, RASSF3, RBBP4, RBBP7, RBM19, RBM22, RBM24, RBM27, RBM41, RBM43, RBM47, RBM6, RBMXL1, RBPJ, RBX1, RCBTB1, RCBTB2, RCE1, RCHY1, RCOR3, REC8, RECQL, RECQL4, REEP6, REPS2, RESF1, REST, RETREG2, REV1, REXO2, RFC3, RFC4, RFC5, RFESD, RFLNB, RGMB, RGPD8, RGS1, RGS22, RHOA, RHOB, RHOBTB3, RHOC, RHOT2, RIBC2, RIC1, RIDA, RIMKLB, RIMS1, RIOK1, RIT1, RLF, RLIM, RMC1, RMND5A, RMP64, RNASEH1, RNASEH2A, RNF146, RNF157, RNF187, RNF19A, RNF216, RNF220, RNF34, RNF4, RNF40, RNF41, RNF44, RNH1, RNPC3, RNPS1, ROCK1, ROMO1, RPA2, RPL10L, RPL11, RPL12, RPL14, RPL19, RPL22, RPL22L1, RPL23, RPL27A, RPL29, RPL3, RPL32, RPL36, RPL36AL, RPL37, RPL37A, RPL39L, RPN2, RPS12, RPS24, RPS28, RPS29, RPS4X, RPS4Y1, RPS6, RPS6KL1, RPS9, RPUSD2, RRAS2, RREB1, RRM2, RRM2B, RRN3, RRP15, RSL24D1, RSPO1, RSRC1, RSRP1, RUNX3, RWDD2B, S100A10, S100A11, S100PBP, SAAL1, SACK1D, SACS, SAE1, SALL4, SAMD8, SAMM50, SAR1A, SAR1B, SARNP, SART3, SATB1, SCARB2, SCN3A, SCN7A, SDCBP, SDCCAG8, SDF2L1, SDF4, SDHD, SEC11A, SEC11C, SEC24B, SEC24C, SECISBP2, SEL1L, SEMA3C, SERBP1, SERF2, SERPINE2, SERPINH1, SERTAD3, SESN3, SESTD1, SET, SETD1A, SETD1B, SETD5, SETX, SF3B2, SF3B3, SF3B4, SF3B5, SF3B6, SFI1, SFMBT1, SFT2D1, SFT2D2, SFXN1, SGK3, SGPL1, SGTA, SH3BP4, SH3GL1, SHC4, SHE, SHISA2, SHMT1, SHOC2, SIK2, SIK3, SIPA1L2, SIRPA, SIX1, SKA1, SKA2, SKP2, SLBP, SLC15A4, SLC16A1, SLC25A1, SLC25A22, SLC25A3, SLC25A31, SLC25A36, SLC29A1, SLC29A4, SLC35A1, SLC35A4, SLC35A5, SLC35B3, SLC35B4, SLC35C1, SLC35D1, SLC35E1, SLC35F5, SLC39A4, SLC3A2, SLC40A1, SLC44A1, SLC48A1, SLC5A5, SLC6A17, SLC71A1, SLF2, SLIRP, SLMAP, SLTM, SLU7, SMAD2, SMAD5, SMAD9, SMAGP, SMARCA1, SMARCA5, SMARCC1, SMARCD3, SMARCE1, SMC1B, SMC3, SMC6, SMNDC1, SMS, SMU1, SMYD2, SMYD3, SMYD4, SNAP47, SNAP91, SNAPC2, SNAPC4, SND1, SNRNP25, SNRNP40, SNRNP48, SNRPB, SNRPC, SNRPD1, SNRPD3, SNRPF, SNRPG, SNU13, SNX10, SNX12, SNX19, SNX22, SNX27, SNX30, SNX33, SOCS6, SOHLH2, SORL1, SOS1, SOS2, SOWAHC, SOX12, SOX4, SOX9, SP110, SP2, SPARC, SPAST, SPATA20, SPATS2, SPC24, SPCS1, SPCS3, SPEN, SPESP1, SPIDR, SPINDOC, SPINK5, SPINT2, SPOCD1, SPOUT1, SPR, SPRY2, SPRYD7, SPTAN1, SPTBN2, SQSTM1, SREBF2, SREK1, SRGAP1, SRM, SRP54, SRP9, SRPRB, SRSF12, SRSF3, SS18, SSBP2, SSBP3, SSNA1, SSR4, SSRP1, SSX1, SSX2, SSX3, ST8SIA3, STAG1, STAM, STARD7, STAT1, STAT3, STAT5B, STAU1, STAU2, STIM2, STK24, STK25, STK3, STK31, STK35, STK36, STMND1, STOM, STRADA, STRN3, STT3A, STX3, STX6, STXBP1, STXBP3, SUB1, SUCLA2, SUGP1, SUMF2, SUMO1, SUMO3, SUN1, SUPT16H, SUPT5H, SUSD5, SWI5, SYCE2, SYCE3, SYCP1, SYCP3, SYNE1, SYNE2, SYNJ2BP, SYTL4, TAB1, TAB2, TACC2, TADA3, TAF1, TAF10, TAF12, TAF1D, TAF4, TAF5, TAF5L, TAF7, TAF7L, TALDO1, TANC2, TAOK2, TARBP1, TARBP2, TATDN1, TATDN2, TAX1BP1, TBC1D25, TBCA, TBL1XR1, TBL2, TBP, TBPL1, TBX18, TCEAL4, TCERG1, TCF12, TCF3, TCF4, TCF7, TCN2, TCP11L2, TCTN2, TDP2, TDRD1, TDRD3, TDRD6, TDRD9, TEAD1, TECPR2, TENT4A, TENT4B, TENT5A, TENT5C, TERB1, TET2, TEX101, TEX11, TEX12, TEX14, TEX261, TFAM, TFAP2C, TFB2M, TFCP2L1, TFDP1, TFIP11, TFPI, TGFBR1, TGOLN2, THAP1, THAP4, THBS1, THG1L, THNSL1, THOC2, THOC7, THRA, THRAP3, THUMPD2, THYN1, TIAL1, TIAM1, TIGD7, TIMM23, TIMP2, TINCR, TIPIN, TJP1, TJP2, TK1, TKTL1, TLE3, TLE5, TLK1, TLN2, TM2D1, TM2D2, TM9SF2, TM9SF3, TMA7, TMBIM6, TMC1, TMCC1, TMCO1, TMED10, TMED4, TMED9, TMEM107, TMEM123, TMEM14A, TMEM14B, TMEM14C, TMEM167B, TMEM179B, TMEM185B, TMEM214, TMEM216, TMEM223, TMEM258, TMEM263, TMEM33, TMEM38B, TMEM41A, TMEM50B, TMEM69, TMEM87A, TMEM9, TMEM9B, TMOD2, TMSB10, TMSB15A, TMX2, TMX3, TNFAIP2, TOB1, TOMM70, TOP2A, TOPAZ1, TOPORS, TOR1AIP2, TP53, TP53INP1, TP53TG3D, TP63, TPBG, TPI1, TPM1, TPM2, TPR, TPRA1, TPRKB, TRA2A, TRAF5, TRAPPC1, TRAPPC11, TRAPPC4, TRAPPC6A, TRIB2, TRIM11, TRIM39, TRIM59, TRIM71, TRIP10, TRIP4, TRMT10C, TRPC1, TRPC4AP, TRRAP, TRUB1, TSEN34, TSFM, TSG101, TSGA10, TSHZ3, TSLIG3A, TSNAX, TSPAN12, TSPAN14, TSPAN3, TSPY10, TSPYL5, TSPYL6, TSSK6, TTBK2, TTC1, TTC17, TTC3, TTC39C, TTC5, TTI2, TTK, TTLL4, TTLL5, TTN, TTPAL, TUBA1A, TUBA1C, TUBA3C, TUBA3D, TUBA3E, TUBB, TUBG1, TUBG2, TUBGCP4, TUBGCP5, TUG1, TULP3, TULP4, TVP23B, TVP23C, TXLNA, TXN, TXN2, TXNDC15, TXNDC9, TXNIP, TXNL4B, TYMS, TYW1, TYW1B, U2SURP, UACA, UBA1, UBA52, UBE2D2, UBE2E2, UBE2E3, UBE2G1, UBE2H, UBE2J1, UBE2L6, UBQLN1, UBR4, UBXN1, UBXN11, UGCG, UGGT1, UHMK1, UHRF1, ULK2, ULK4, UNC119, UNC13B, UNC80, UNK, UPF2, UPP1, UQCR10, UQCR11, UQCRH, UQCRQ, URB2, URGCP, URI1, USF3, USP10, USP11, USP12, USP14, USP16, USP2, USP22, USP24, USP26, USP28, USP36, USP38, USP39, USP40, USP42, USP46, USP53, USP9Y, UTP14C, UTP23, VAPA, VARS1, VASH1, VAT1, VAV3, VBP1, VCF1, VCL, VCX, VDAC3, VEZF1, VHL, VIM, VIRMA, VMA21, VMP1, VPS11, VPS13B, VPS26B, VPS33B, VPS36, VPS45, VPS8, VRK1, VSIG10, VWF, WARS1, WASF1, WASL, WDCP, WDFY3, WDR20, WDR3, WDR5, WDR55, WDR70, WDR74, WDR76, WDR82, WDR83, WDR90, WNT3, WRNIP1, WTAP, WWTR1, XAB2, XIAP, XPNPEP3, XPO6, XPOT, XRCC1, XRCC2, XRCC5, YBX3, YES1, YJU2B, YLPM1, YOD1, YPEL2, YPEL3, YPEL5, YRDC, YWHAB, YWHAE, YWHAQ, YY2, ZBED6, ZBTB11, ZBTB18, ZBTB21, ZBTB26, ZBTB33, ZBTB37, ZBTB38, ZBTB41, ZBTB43, ZBTB48, ZBTB49, ZBTB5, ZC3H11A, ZC3H13, ZC3H4, ZC3H6, ZC3H8, ZCCHC14, ZCCHC17, ZCCHC2, ZCCHC7, ZDHHC23, ZDHHC4, ZEB2, ZFAND5, ZFP2, ZFP3, ZFP36L1, ZFP36L2, ZFP62, ZFP69, ZFYVE16, ZFYVE21, ZHX1, ZIK1, ZKSCAN2, ZKSCAN5, ZKSCAN8, ZMAT1, ZMAT2, ZMYM4, ZMYND8, ZNF106, ZNF117, ZNF124, ZNF133, ZNF134, ZNF141, ZNF148, ZNF18, ZNF184, ZNF213, ZNF217, ZNF226, ZNF233, ZNF236, ZNF24, ZNF253, ZNF264, ZNF267, ZNF276, ZNF280B, ZNF281, ZNF286A, ZNF292, ZNF3, ZNF300, ZNF304, ZNF322, ZNF33A, ZNF35, ZNF397, ZNF43, ZNF438, ZNF451, ZNF460, ZNF462, ZNF483, ZNF484, ZNF485, ZNF493, ZNF496, ZNF501, ZNF507, ZNF513, ZNF514, ZNF518A, ZNF518B, ZNF521, ZNF525, ZNF526, ZNF528, ZNF532, ZNF541, ZNF543, ZNF550, ZNF557, ZNF558, ZNF574, ZNF577, ZNF583, ZNF592, ZNF599, ZNF614, ZNF623, ZNF624, ZNF639, ZNF652, ZNF654, ZNF662, ZNF7, ZNF700, ZNF708, ZNF738, ZNF770, ZNF772, ZNF783, ZNF786, ZNF79, ZNF800, ZNF814, ZNF816, ZNF827, ZNF830, ZNF880, ZNF92, ZNRD2, ZSCAN25, ZSCAN31, ZSCAN5B, ZSCAN9, ZSWIM6
Column: mmc4.xlsx-Filtered_Nomralized_gene_expr-Gene; mmc4.xlsx-Gene_Clusters-Gene
Caption: Table S3. Summary of Single-Cell Sequencing Analysis, Related to Figures 4, 5, and 6

Genes (11): CBL, DDX6, DMRT1, DNAJC9, FMR1, HERC5, SPOCD1, SSX1, TRAPPC6A, TSPYL5, ZKSCAN2
Column: mmc5.xlsx-Sheet1-Unnamed_1
Caption: polyclonal antibody (for antibodies details and dilutions, see the Key Resources Table above and **Table S4**)  Table S4. Antibodies Used for Immunostaining Validation on Testicular Sections, Related to Figure 7

Paper: PMC5832720
